Paper: PMC9838398
Gene lists read by software from the paper's tables and supplementary files (Rummagene). Names were converted to human gene symbols, whatever the organism studied; row order is not kept.

Column: 43545_2023_Article_608.nxml--WASSCE_letter
Caption: undergraduate students are expected to obtain a maximum aggregate score of 24, or grades A**1**  WASSCE grading system and descriptionA1B2B3C4C5C6D7E8F9
Genes (5): F9, C6, C4A, C5, PLEKHM1
